Paper: PMC8855620
Source: Rummagene, which extracts columns of genes from supplementary tables. Genes are given as human symbols even where the study used another organism, and not in the table's order.

Column: 12974_2021_2348_MOESM1_ESM.docx-1-Protein
Caption: The rats were randomly assigned into **1**  Additional file 1: Table 1. Rat grouping. Table 2. Information of antibodies. Table 3. Primer sequences for RT-qPCR. Table 4. Primer sequences for ChIP assay. Table 5. Primer sequences for MSP assay
Genes (7): BDNF, EZH2, FGF2, GAPDH, HES1, MAP1LC3A, MAP2
